Paper: PMC8657403
Source: Rummagene, which extracts columns of genes from supplementary tables. Genes are given as human symbols even where the study used another organism, and not in the table's order.

Column: Table1.XLSX-mutation_matrix-Unnamed_0
Caption: Click here for additional data file
Genes (389): ABL1 ABL2 ABRAXAS1 ACVR1B ADGRA2 AKT1 AKT2 AKT3 ALK ALOX12B AMER1 APC APCDD1 AR ARAF ARFRP1 ARID1A ARID1B ARID2 ASXL1 ATM ATR ATRX AURKA AURKB AXIN1 AXL BACH1 BAP1 BARD1 BCL2 BCL2A1 BCL2L1 BCL2L2 BCL6 BCOR BCORL1 BLM BMPR1A BRAF BRCA1 BRCA2 BRD4 BRIP1 BTK CARD11 CASP8 CBFB CBL CCN6 CCND1 CCND2 CCND3 CCNE1 CD274 CD79A CD79B CDC73 CDH1 CDH2 CDH20 CDH5 CDK12 CDK4 CDK6 CDK8 CDKN1A CDKN1B CDKN2A CDKN2B CDKN2C CEBPA CHD2 CHD4 CHEK1 CHEK2 CHUK CIC CRBN CREBBP CRKL CRLF2 CSF1R CTCF CTNNA1 CTNNB1 CUL3 CUL4A CUL4B CYLD CYP17A1 DAXX DDR1 DDR2 DICER1 DIS3 DNMT3A DOT1L EGFR EMSY EP300 EPHA3 EPHA5 EPHA6 EPHA7 EPHB1 EPHB4 EPHB6 ERBB2 ERBB3 ERBB4 ERCC4 ERG ERRFI1 ESR1 EZH2 FANCA FANCC FANCD2 FANCE FANCF FANCG FANCI FANCL FANCM FAS FAT1 FAT3 FBXW7 FGF10 FGF12 FGF14 FGF19 FGF23 FGF3 FGF4 FGF6 FGF7 FGFR1 FGFR2 FGFR3 FGFR4 FH FLCN FLT1 FLT3 FLT4 FOXL2 FOXP1 FRS2 FUBP1 GABRA6 GALNT12 GATA1 GATA2 GATA3 GATA4 GATA6 GEN1 GID4 GLI1 GNA11 GNA13 GNAQ GNAS GREM1 GRIN2A GRM3 GSK3B H3-3A HGF HNF1A HOXB13 HRAS HSD3B1 HSP90AA1 IDH1 IDH2 IGF1 IGF1R IGF2 IGF2R IKBKE IKZF1 IL7R INHBA INPP4B INSR IRF2 IRF4 IRS2 JAK1 JAK2 JAK3 JUN KAT6A KDM5A KDM5C KDM6A KDR KEAP1 KEL KIT KLHL6 KMT2A KMT2C KRAS LMO1 LRP1B LRP6 LTK LYN LZTR1 MAGI2 MAP2K1 MAP2K2 MAP2K4 MAP3K1 MAP3K13 MCL1 MDM2 MDM4 MED12 MEF2B MEN1 MERTK MET MITF MKNK1 MKNK2 MLH1 MPL MRE11 MSH2 MSH6 MST1R MTOR MUTYH MYC MYCL MYCN MYD88 NBN NCOR1 NF1 NF2 NFE2L2 NFKBIA NKX2-1 NOTCH1 NOTCH2 NOTCH3 NOTCH4 NRAS NSD1 NTRK1 NTRK2 NTRK3 NUDT1 NUP93 PAK3 PAK5 PALB2 PARP1 PARP2 PARP3 PARP4 PAX5 PBRM1 PDCD1LG2 PDGFRA PDGFRB PDK1 PHLPP2 PIK3C2B PIK3C2G PIK3C3 PIK3CA PIK3CB PIK3CG PIK3R1 PIK3R2 PLCG2 PMS2 PNRC1 POLD1 POLE PPARG PPP2R1A PRDM1 PREX2 PRKAR1A PRKCI PRKDC PRKN PRSS1 PRSS8 PTCH1 PTCH2 PTEN PTPN11 PTPRD QKI RAC1 RAD50 RAD51 RAD51B RAD51C RAD51D RAD52 RAD54L RAF1 RANBP2 RARA RB1 RBM10 REL RET RICTOR RNF43 ROS1 RPA1 RPTOR RUNX1 RUNX1T1 SDHA SDHB SDHC SDHD SETD2 SF3B1 SH2B3 SLIT2 SMAD2 SMAD3 SMAD4 SMARCA4 SMARCB1 SMARCD1 SMO SNCAIP SOCS1 SOX10 SOX2 SOX9 SPEN SPOP SPTA1 SRC STAG2 STAT3 STAT4 STK11 SYK TAF1 TBX3 TEK TENT5C TERT TET2 TGFBR2 TIPARP TMPRSS2 TNF TNFAIP3 TNFRSF14 TNKS TNKS2 TOP1 TOP2A TP53 TP53BP1 TRRAP TSC1 TSC2 TSHR TYRO3 U2AF1 UGT1A7 VEGFA VHL WT1 XPO1 XRCC2 XRCC3 ZBTB2 ZNF217 ZNF703 ZNRF3

Column: Table6.XLSX-training_set_driver_gene-Data1; Table6.XLSX-training_high_group-Unnamed_1; Table6.XLSX-training_high_group-Unnamed_2
Caption: Click here for additional data file
Genes (20): ARID1A ATM CCND1 CDKN2A CREBBP DNMT3A EGFR EP300 ERBB2 FGFR3 FOXP1 HRAS KDM6A MYC PIK3CA RB1 STAG2 TERT TP53 TSC1

Column: Table6.XLSX-test_set_driver_gene-Data1; Table6.XLSX-testing_high_group-Unnamed_1; Table6.XLSX-testing_high_group-Unnamed_2
Caption: Click here for additional data file
Genes (20): ARID1A BRCA1 BRCA2 CCND1 CDK6 CDKN2A CREBBP EP300 ERBB2 ERBB3 FGFR3 KDM6A MDM2 MYC PIK3CA RAF1 RB1 STAG2 TERT TP53

Column: Table6.XLSX-BLCA_driver_gene-Data1; Table6.XLSX-TCGA_BLCA_high_group-Unnamed_1; Table6.XLSX-TCGA_BLCA_high_group-Unnamed_2
Caption: Click here for additional data file
Genes (30): AKAP9 ARID1A ATM BIRC6 BRCA2 CCND1 CDKN2A CREBBP CSMD3 DNMT3A EGFR EP300 ERBB2 FAT1 FAT4 FGFR3 FOXP1 HRAS KDM6A KMT2C KMT2D LRP1B MUC16 MYC PIK3CA PTPRD RB1 STAG2 TP53 TSC1

Column: Table6.XLSX-training_low_group-Unnamed_1; Table6.XLSX-training_low_group-Unnamed_2
Caption: Click here for additional data file
Genes (19): ARID1A ATM CCND1 CDKN2A CREBBP DNMT3A EGFR EP300 ERBB2 FGFR3 HRAS KDM6A MYC PIK3CA RB1 STAG2 TERT TP53 TSC1

Column: Table6.XLSX-testing_low_group-Unnamed_1; Table6.XLSX-testing_low_group-Unnamed_2
Caption: Click here for additional data file
Genes (18): ARID1A CCND1 CDK6 CDKN2A CREBBP EP300 ERBB2 ERBB3 FGFR3 KDM6A MDM2 MYC PIK3CA RAF1 RB1 STAG2 TERT TP53

Column: Table6.XLSX-TCGA_BLCA_low_group-Unnamed_1; Table6.XLSX-TCGA_BLCA_low_group-Unnamed_2
Caption: Click here for additional data file
Genes (29): AKAP9 ARID1A ATM BIRC6 BRCA2 CCND1 CDKN2A CREBBP CSMD3 DNMT3A EGFR EP300 ERBB2 FAT1 FAT4 FGFR3 FOXP1 HRAS KDM6A KMT2C KMT2D LRP1B MUC16 PIK3CA PTPRD RB1 STAG2 TP53 TSC1

Column: Table9.XLSX-training_set-Unnamed_0; Table9.XLSX-test_set-Unnamed_0
Caption: Click here for additional data file
Genes (725): ABAT ABCA1 ABCB1 ABCD1 ABHD3 ABTB1 ACADM ACAP1 ACP5 ACTG1 ACTN4 ACTR3 ADA2 ADAM12 ADAM28 ADAM8 ADAMTS12 ADAMTS3 ADCY9 ADGRE1 ADGRE3 ADRM1 AHCYL1 AHCYL2 AHNAK AHSA1 AICDA AIF1 AIM2 AKNA AKR7A3 AKT3 ALCAM ALDH1A2 ALDH3A2 ALDH9A1 ALOX15 AMPD2 AMT ANK1 ANKRD22 ANXA5 APOBEC3A APOL3 AQP3 AQP9 ARHGAP10 ARHGAP15 ARHGAP25 ARL1 ASB2 ASGR1 ASGR2 ATIC ATM ATP10D ATP5F1A ATP5F1B ATP5MG ATP6V1A ATP6V1B2 AXL B3GALNT1 B3GALT2 B3GAT1 BACH2 BASP1 BBS12 BCL11B BCL2 BCL2L1 BCL6 BIRC3 BIRC5 BLK BMI1 BRIP1 BST1 BST2 BTN2A2 BTN3A2 BTNL8 BZW2 C1GALT1C1 C1QB C1QC C1orf162 C1orf54 C2CD4A C3AR1 C5orf15 CA2 CALD1 CAMTA1 CAPG CAPZA1 CARD8 CASP3 CASP5 CASQ1 CAVIN2 CBX6 CCDC88A CCL13 CCL14 CCL18 CCL20 CCL21 CCL23 CCL26 CCL3L1 CCL4 CCL5 CCNA1 CCNA2 CCNB1 CCR2 CCR5 CCR7 CCT6B CD101 CD109 CD14 CD151 CD180 CD19 CD1D CD2 CD200 CD207 CD209 CD22 CD27 CD300E CD300LB CD300LF CD302 CD33 CD36 CD37 CD38 CD3D CD3E CD3G CD4 CD40 CD47 CD48 CD52 CD53 CD55 CD59 CD6 CD63 CD68 CD69 CD7 CD70 CD72 CD79B CD83 CD84 CD86 CD8A CD96 CDA CDC25C CDC5L CDC7 CDH2 CDH3 CDHR1 CDK5 CDK5R1 CDKN3 CEACAM3 CEBPA CENPF CETN3 CFHR3 CFL1 CFLAR CFP CHRM3 CHST12 CHST15 CLCN5 CLEC10A CLEC17A CLEC1A CLEC4A CLEC4C CLEC5A CLEC7A CLEC9A CLIC2 CLIC3 CLTB CMA1 CMKLR1 CNPY3 CNPY4 CNR1 CNR2 COL23A1 COL4A1 COL4A4 COL5A3 COX7A2L CPA3 CPM CR2 CREB1 CREB3L4 CREB5 CRTAM CRTC2 CRTC3 CRYBB1 CSE1L CSF1 CSF1R CSF2 CSF2RA CSF3R CSNK2A2 CSRP2 CSTA CSTB CTBS CTSD CTSG CTSS CTSZ CXCL1 CXCR1 CXCR2 CXCR4 CXCR6 CYBB CYLD CYP27A1 CYP27B1 CYRIA CYTH1 DAB1 DAB2 DACH1 DAPK1 DAPK2 DAPP1 DARS1 DAXX DAZAP2 DBNL DCAF12 DDX17 DDX55 DEPDC5 DGKH DHFR DLC1 DLL4 DNAJC12 DOC2B DOCK9 DPP4 DPYD DRC2 DUSP14 DUSP2 DUSP6 DYNLL1 DYRK2 EGR3 EIF1 EIF3M ELMO2 ELMOD3 EMP1 EMP3 ENC1 ENG ENPP1 ENTPD5 ERBB3 ESCO2 ETS1 EVI5 EXO1 EXOC6 EXOSC9 EZH2 F11R F12 F13A1 FABP5 FADD FASLG FBXO30 FCAR FCER1A FCER1G FCGR1A FCGR2A FCGR2B FCGR2C FCGR3A FCGR3B FCN1 FCRL1 FCRL2 FCRL3 FCRL4 FCRL5 FCRL6 FCRLA FERMT3 FES FFAR2 FGF18 FGF2 FGF7 FKBP4 FLT3LG FN1 FOSB FOSL1 FOXP3 FPR1 FPR2 FRAT2 FRMD4A FST FSTL1 FTL FUCA1 FURIN FUT4 FUT5 FYN FZD2 FZR1 GAB3 GABARAP GASK1B GATA2 GATA3 GATM GBP3 GDE1 GEMIN6 GFPT2 GIPR GLIPR1 GLS2 GLUD1 GM2A GMPR GNAI1 GNG7 GNLY GPR137B GPR18 GPR183 GPR27 GPR65 GPRC5C GPSM3 GPT2 GPX1 GRB2 GREM2 GRIN1 GSS GSTA4 GUSB GZMA GZMH GZMK GZMM HAL HAPLN3 HAVCR1 HDAC9 HDC HDGFL2 HELLS HEY1 HIGD1A HIVEP2 HK3 HLA-DMB HLA-DOB HLA-DPA1 HLA-DPB1 HLA-DQA2 HLA-E HNMT HOXA1 HRH1 HS2ST1 HS3ST1 HSD11B1 HSPA4 HSPA6 HSPB6 HTR2B HUNK HVCN1 IARS1 ICAM2 ICAM3 IDH3A IFI16 IFITM2 IFT80 IGF1 IGF2 IGFBP5 IGSF6 IKZF1 IL10RB IL12A IL17RA IL17RC IL17RE IL18BP IL1RN IL21R IL23A IL2RB IL32 IL34 IL3RA IL4R IL5RA ILDR1 INPP5F IRAG2 IRF1 ISM2 ITGA2B ITGA4 ITGA9 ITGAL ITGAM ITGB1 ITGB2 ITGB4 ITIH2 ITK IVNS1ABP KANK2 KDM4C KIF11 KIR2DL3 KIR3DL1 KIR3DL2 KIRREL3 KLF5 KLHL21 KLHL7 KLRC1 KLRF1 KLRG1 KNTC1 KRT23 KRT80 KRT86 L1CAM LAIR2 LAMC1 LAMP2 LAMP3 LCK LCORL LDB3 LGALS1 LGMN LILRA5 LILRB5 LIME1 LIPA LMNB1 LONRF3 LRP1 LRRC32 LRRC42 LSP1 LST1 LTC4S LTK MAGED1 MAK MAN1B1 MAPK7 MARCKSL1 MARCO MBP MDH1 METRNL MFAP3L MGAM MICA MICAL3 MICB MINPP1 MLST8 MMD MMP12 MMP15 MMP25 MNDA MOCOS MPL MPZL1 MRC1 MS4A1 MS4A2 MS4A6A MYC MYL6B NAA16 NCAM1 NCF1 NCOA4 NCR1 NDUFB9 NEFL NFATC2IP NFKBIA NIBAN3 NKG7 NOL11 NOS2 NOTCH3 NPL NR4A3 NRP1 NRP2 NTRK1 NUCB2 NUF2 OFD1 OGT OSBPL1A P2RX5 P2RY10 P2RY14 PARVG PDCD1 PDCD1LG2 PDCD6 PDE4B PDGFRL PDIA4 PDPN PELO PGGHG PHLDA1 PHRF1 PIK3IP1 PILRA PLA2G4A PLAU PLEK PNPLA6 PORCN PQBP1 PRC1 PRDX1 PROK2 PRSS23 PSAP PSAT1 PSMC4 PTGER2 PTGES2 PTGIR PTGS1 PTGS2 PTRH2 RAB1A RAB27B RAB38 RAE1 RAET1E RALB RARA RBMS3 RCSD1 RDX REPS1 RETREG1 RGS1 RGS16 RHOA RNASE2 RNF125 RNF128 RNF141 RPL37A RPS24 RPS7 RPS9 RRAGD RRP12 RTKN2 RUBCN RUNX2 RYR1 S100A12 S100A4 S100A8 S100A9 SAMSN1 SAV1 SCG2 SDCBP SEC14L1 SELE SELL SELP SERTAD2 SETD7 SFXN3 SH3KBP1 SIGLEC1 SIGLEC10 SIGLEC14 SIGLEC5 SIGLEC6 SIGLEC7 SIGLEC8 SIGLEC9 SIRPA SIRPG SIT1 SKAP1 SLA SLAMF9 SLC15A3 SLC18A2 SLC25A37 SLC35B3 SLC6A4 SLC7A7 SMAD4 SNURF SORL1 SOX5 SP100 SPCS3 SPIB SPP1 SRA1 ST3GAL6 ST8SIA4 STAB1 STAC STAP1 STAT5A STAT5B STEAP4 STX4 TACSTD2 TAGAP TAL1 TBX21 TCL1A TEX264 TFEC THBD THUMPD2 TIGIT TIMM13 TIPIN TLR8 TLR9 TMBIM6 TMED2 TMPRSS3 TNFAIP2 TNFRSF10C TNFRSF11A TNFRSF17 TNFRSF1A TNFSF14 TNIP2 TOGARAM2 TOX4 TPK1 TRADD TRAF1 TRAF3IP2 TRAT1 TREM1 TREM2 TREML1 TRIB2 TSLP TXNIP TYRO3 UBA52 UBASH3A UBD ULBP1 UPK3A UPP1 UQCRB USP9Y VCAM1 VIM VNN1 VNN2 WIPF1 WNT5B XPO6 XRCC6 YBX2 ZAP70 ZCCHC2 ZCRB1 ZEB2

Column: Table9.XLSX-TCGA_BLCA-Unnamed_0
Caption: Click here for additional data file
Genes (632): ABAT ABCA1 ABCB1 ABCD1 ABHD3 ABTB1 ACADM ACAP1 ACP5 ACTG1 ACTN4 ACTR3 ADAM12 ADAM28 ADAM8 ADAMTS12 ADCY9 ADRM1 AHCYL1 AHCYL2 AHNAK AHSA1 AIF1 AIM2 AKNA AKT3 ALCAM ALDH1A2 ALDH3A2 ALDH9A1 ALOX15 AMPD2 AMT ANK1 ANKRD22 ANXA5 APOBEC3A APOL3 AQP3 AQP9 ARHGAP10 ARHGAP15 ARHGAP25 ARL1 ASB2 ASGR1 ATIC ATM ATP10D ATP6V1A ATP6V1B2 AXL B3GALNT1 B3GAT1 BACH2 BASP1 BBS12 BCL11B BCL2 BCL2L1 BCL6 BIRC3 BIRC5 BMI1 BRIP1 BST1 BST2 BTN2A2 BTN3A2 BZW2 C1GALT1C1 C1QB C1QC C1orf162 C1orf54 C2CD4A C3AR1 C5orf15 CA2 CALD1 CAMTA1 CAPG CAPZA1 CARD8 CASP3 CASQ1 CBX6 CCDC88A CCL13 CCL18 CCL20 CCL21 CCL4 CCL5 CCNA1 CCNA2 CCNB1 CCR5 CCR7 CCT6B CD101 CD109 CD14 CD151 CD180 CD19 CD1D CD2 CD200 CD207 CD209 CD22 CD27 CD300E CD300LF CD302 CD33 CD36 CD37 CD38 CD3D CD3E CD3G CD4 CD40 CD47 CD48 CD52 CD53 CD55 CD59 CD6 CD63 CD68 CD69 CD7 CD72 CD79B CD83 CD84 CD86 CD8A CD96 CDA CDC25C CDC5L CDC7 CDH2 CDH3 CDHR1 CDK5 CDK5R1 CDKN3 CEBPA CENPF CETN3 CFHR3 CFL1 CFLAR CFP CHRM3 CHST12 CHST15 CLCN5 CLEC10A CLEC1A CLEC4A CLEC5A CLEC7A CLIC2 CLIC3 CLTB CMKLR1 CNPY3 CNPY4 CNR1 COL23A1 COL4A1 COL4A4 COL5A3 COX7A2L CPA3 CPM CR2 CREB1 CREB3L4 CREB5 CRTC2 CRTC3 CSE1L CSF1 CSF1R CSF2RA CSF3R CSNK2A2 CSRP2 CSTA CSTB CTBS CTSD CTSG CTSS CTSZ CXCL1 CXCR2 CXCR4 CXCR6 CYBB CYLD CYP27A1 CYP27B1 CYTH1 DAB1 DAB2 DACH1 DAPK1 DAPK2 DAPP1 DARS2 DAXX DAZAP2 DBNL DCAF12 DDX17 DDX55 DEPDC5 DGKH DHFR DLC1 DLL4 DNAJC12 DOC2B DOCK9 DPP4 DPYD DRC2 DUSP14 DUSP2 DUSP6 DYNLL1 DYRK2 EGR3 EIF1 EIF3M ELMO2 ELMOD3 EMP1 EMP3 ENC1 ENG ENPP1 ENTPD5 ERBB3 ESCO2 ETS1 EVI5 EXO1 EXOC6 EXOSC9 EZH2 F11R F12 F13A1 FABP5 FADD FBXO30 FCER1A FCER1G FCGR1A FCGR2A FCGR2B FCGR2C FCGR3A FCGR3B FCN1 FCRL5 FCRLA FERMT3 FES FFAR2 FGF2 FGF7 FKBP4 FLT3LG FN1 FOSB FOSL1 FOXP3 FPR1 FRAT2 FRMD4A FST FSTL1 FTL FUCA1 FURIN FUT4 FYN FZD2 FZR1 GAB3 GABARAP GATA2 GATA3 GATM GBP3 GDE1 GEMIN6 GFPT2 GIPR GLIPR1 GLUD1 GM2A GMPR GNAI1 GNG7 GNLY GPR137B GPR183 GPR27 GPR65 GPRC5C GPSM3 GPT2 GPX1 GRB2 GREM2 GSS GSTA4 GUSB GZMA GZMH GZMK HAL HAPLN3 HAVCR1 HDAC9 HDC HELLS HEY1 HIGD1A HIVEP2 HK3 HLA-DMB HLA-DOB HLA-DPA1 HLA-DPB1 HLA-DQA2 HLA-E HNMT HOXA1 HRH1 HS2ST1 HS3ST1 HSD11B1 HSPA4 HSPA6 HSPB6 HUNK HVCN1 IARS2 ICAM2 IDH3A IFI16 IFITM2 IFT80 IGF1 IGF2 IGFBP5 IGSF6 IKZF1 IL10RB IL17RA IL17RC IL17RE IL18BP IL1RN IL21R IL23A IL2RB IL32 IL34 IL3RA IL4R ILDR1 INPP5F IRF1 ITGA2B ITGA4 ITGA9 ITGAL ITGAM ITGB1 ITGB2 ITGB4 ITK IVNS1ABP KANK2 KDM4C KIF11 KLF5 KLHL21 KLHL7 KNTC1 KRT23 KRT80 KRT86 L1CAM LAMC1 LAMP2 LAMP3 LCK LCORL LDB3 LGALS1 LGMN LILRA5 LILRB5 LIME1 LIPA LMNB1 LONRF3 LRP1 LRRC32 LRRC42 LSP1 LST1 LTK MAGED1 MAK16 MAN1B1 MAPK7 MARCKSL1 MARCO MBP MDH1 METRNL MFAP3L MGAM MICAL3 MICB MINPP1 MLST8 MMD MMP12 MMP15 MMP25 MNDA MOCOS MPZL1 MRC1 MS4A1 MS4A2 MS4A6A MYC MYL6B NAA16 NCAM1 NCF1 NCOA4 NDUFB9 NEFL NFATC2IP NFKBIA NKG7 NOL11 NOS2 NOTCH3 NPL NR4A3 NRP1 NRP2 NUCB2 NUF2 OFD1 OGT OSBPL1A P2RX5 P2RY14 PARVG PDCD1 PDCD1LG2 PDCD6 PDE4B PDGFRL PDIA4 PDPN PELO PHLDA1 PHRF1 PIK3IP1 PILRA PLA2G4A PLAU PLEK PNPLA6 PORCN PQBP1 PRC1 PRDX1 PRSS23 PSAP PSAT1 PSMC4 PTGER2 PTGES2 PTGIR PTGS1 PTGS2 PTRH2 RAB1A RAB27B RAB38 RAE1 RAET1E RALB RARA RBMS3 RCSD1 RDX REPS1 RGS1 RGS16 RHOA RNF125 RNF128 RNF141 RPL37A RPS24 RPS7 RPS9 RRAGD RRP12 RTKN2 RUNX2 RYR1 S100A12 S100A4 S100A8 S100A9 SAMSN1 SAV1 SCG2 SDCBP SEC14L1 SELE SELL SELP SERTAD2 SETD7 SFXN3 SH3KBP1 SIGLEC1 SIGLEC10 SIGLEC14 SIGLEC5 SIGLEC6 SIGLEC9 SIRPA SIRPG SKAP1 SLA SLC15A3 SLC25A37 SLC35B3 SLC6A4 SLC7A7 SMAD4 SORL1 SOX5 SP100 SPCS3 SPIB SPP1 SRA1 ST3GAL6 ST8SIA4 STAB1 STAC STAT5A STAT5B STEAP4 STX4 TACSTD2 TAGAP TAL1 TEX264 TFEC THBD THUMPD2 TIGIT TIMM13 TIPIN TMBIM6 TMED2 TMPRSS3 TNFAIP2 TNFRSF10C TNFRSF11A TNFRSF1A TNIP2 TOX4 TPK1 TRADD TRAF1 TRAF3IP2 TREM1 TREM2 TRIB2 TSLP TXNIP TYRO3 UBA52 UBD ULBP1 UPK3A UPP1 UQCRB USP9Y VCAM1 VIM VNN1 VNN2 WIPF1 WNT5B XPO6 XRCC6 YBX2 ZAP70 ZCCHC2 ZCRB1 ZEB2
